Gene lists read by software from the paper's tables and supplementary files (Rummagene). Names were converted to human gene symbols, whatever the organism studied; row order is not kept.

Genes (8): E2F1 E2F2 E2F3 E2F4 E2F5 E2F6 E2F7 E2F8
Column: peerj-08-8562-s002.xlsx-Sheet1-Unnamed_0
Caption: q-PCR data  Click here for additional data file

Paper: PMC7035869
